Gene lists read by software from the paper's tables and supplementary files (Rummagene). Names were converted to human gene symbols, whatever the organism studied; row order is not kept.

Genes (319): SUMO2, HNRNPU, CSRP2, STMN1, CBX3, HCFC1, SRRM2, ARID3B, POLDIP3, EEF1A1, PPIA, CCT5, RIMS1, TPM4, EMG1, HDAC1, H2BC18, ZC3H4, TMSB4X, ZNF207, RPL13, PTMA, SAFB, PRAM1, CFDP1, TMPO, CSRP1, SMARCC2, PFKP, GFAP, NOLC1, PCNP, MSN, EIF4G2, DDX3X, DDX18, SMARCA5, DDX46, HNRNPF, HLTF, PRPF6, ZMYM3, PSMA7, LSP1, ADNP, CWC15, PPP1CC, S100A4, NSUN2, RPS23, KIF2C, MTA2, THUMPD1, EIF4G1, ZNF706, BZW1, TP53, FUBP1, RALYL, RRP1B, KHDRBS1, ZNFX1, RECQL, NCDN, NUP50, PDLIM1, ENO1, HSDL2, SSB, MBD2, NEFL, H2BC9, BOLA2, TPR, H2AX, ENSA, CDV3, SF3A1, PPP1R2B, ADAR, PARP1, H2BC21, RBM17, DDX41, H2BC3, IRF2BP2, BRD4, PGK1, DDX17, DECR1, ILF2, HDAC3, PRDX1, H2BC12, ALDOB, H2BC5, SRP14, VIM, CDC5L, JPT2, U2SURP, HMGN2, PSME3IP1, CBX5, DHRS7, CHERP, HMGA1, CBR1, RBM25, CCNA2, PPM1G, MTA1, GTF2F1, NUP133, RBM39, LEMD3, IKZF1, MAGOH, LDHB, H2BC15, SUB1, TRIM28, PAK2, MDC1, GAPDH, RPL14, WIZ, FABP5, CD2BP2, FAM50A, H3C15, HDGFL2, PHC3, HNRNPA1, SATB1, H2AZ2, RFC1, MAP2K4, H2BC13, RBMX, KRT10, RPL29, EIF3J, MYH13, RAN, NUDT21, RFC4, JMJD1C, NOC3L, SF3B1, MNDA, FLYWCH2, H3C1, H1-3, PHF6, KHSRP, IARS2, AHNAK, GATAD2A, GTF2I, JPT1, UPF1, CRABP2, PFN1, RBM14, VARS1, NUCKS1, NPM1, XPO5, ECHDC1, SMC3, C19orf53, RACGAP1, CHD4, IFI16, EHMT2, ALDOA, H3-3A, S100A6, PCMT1, WBP11, DFFA, THRAP3, RPL5, PES1, SET, PRCC, EIF3D, H4C1, ZYX, SH3GL1, SMARCC1, CALML5, NHLRC2, HEXIM1, ALB, HNRNPK, BTF3, ARID3A, PABPC1, TKT, PSMC1, HDGF, GATAD2B, RPA1, ZRANB2, ARPP19, LRPPRC, RCC2, NOP2, TCOF1, HMGN3, RBM10, TERF2, CALD1, CNN2, PPIL4, BCLAF1, KRT1, CEBPZ, SOD1, IK, U2AF2, EEF2, HMGB1, MAGOHB, H2BC17, PKM, CNN3, LGALS1, RPS11, GIGYF2, NUCLEOLIN, LAP3, HNRNPL, S100A11, H2BC14, H2BC26, NONO, HNRNPH1, EIF4H, HSPE1, SIRT2, PABPN1, DHX9, TSSC4, EEF1G, YLPM1, PRKDC, H2AZ1, EP300, THOC2, SNRPA1, ZNF280C, PCBP1, SFPQ, SIRT1, CACYBP, ARID1A, ALDH1A1, SIRT3, PFKM, PPP1CB, RPS27A, MAPRE1, RSL1D1, MKI67, ZC3H18, DHX16, TRIR, HMGN1, PDAP1, LCP1, PCBP2, WAS, RB1, COPS4, UBE2M, SRRM1, DDX5, EAF1, HNRNPM, RPL22, MPHOSPH6, BZW2, FKBP3, ACAT2, HNRNPD, HDAC2, SARNP, HMGN4, CALM1, TOP2B, DDX21, DDX42, MBP, RANBP2, HNRNPC, EDF1, ACIN1, ILF3, NUDT5, RPL24, ALYREF, TMA7, H2AJ, XRCC4, CALR, UBE2E1, DDX39B, SPR, ARGLU1, WDR33, DDX39A, H1-2, CDYL, H1-5, G6PD, PTBP1
Column: mmc3.xlsx-Sheet1-Lactylation_related_genes_from_previous_research

Genes (8): CD7, KLRD1, GZMA, CCL5, HOPX, NKG7, GNLY, GZMB
Column: mmc4.xlsx-Sheet1-Top_10_marker_genes_in_22_clusters

Genes (10): KRT18, S100A6, PLCG2, ELF3, CLDN3, TFF3, CLDN4, FABP1, PHGR1, LGALS4
Column: mmc4.xlsx-Sheet1-Unnamed_1

Genes (10): AGR2, TFF3, TSPAN8, KRT18, REG4, PERP, EPCAM, SPINK4, KRT8, CD24
Column: mmc4.xlsx-Sheet1-Unnamed_2

Genes (8): CD3D, PLIN2, IL7R, RORA, KLRB1, LTB, SPOCK2, CD2
Column: mmc4.xlsx-Sheet1-Unnamed_4

Genes (9): DUSP4, IL2RA, TNFRSF18, CARD16, TNFRSF4, LTB, TIGIT, IL32, BATF
Column: mmc4.xlsx-Sheet1-Unnamed_5

Genes (10): CCR7, SARAF, IL7R, GIMAP7, GPR183, CXCR4, ANXA1, FXYD5, KLRB1, LTB
Column: mmc4.xlsx-Sheet1-Unnamed_6

Genes (10): CD37, CD79A, CD83, MS4A1, HLA-DRA, CD79B, HLA-DPB1, BANK1, VPREB3, CD74
Column: mmc4.xlsx-Sheet1-Unnamed_7

Genes (10): APOE, APOC1, HLA-DRA, C1QC, FCER1G, C1QA, CTSB, TYROBP, C1QB, LYZ
Column: mmc4.xlsx-Sheet1-Unnamed_9

Genes (10): CCL4, CST7, CCL5, CD8B, GZMK, CMC1, CD8A, GZMH, NKG7, DUSP2
Column: mmc4.xlsx-Sheet1-Unnamed_10

Genes (10): PTGDS, SFRP2, COL1A2, CFD, MGP, FBLN1, ADAMDEC1, CXCL14, LUM, DCN
Column: mmc4.xlsx-Sheet1-Unnamed_12

Genes (10): REG3A, REG1B, HMGB1, REG1A, REG4, EPCAM, OLFM4, AGR2, UBE2C, PLA2G2A
Column: mmc4.xlsx-Sheet1-Unnamed_13

Genes (9): KLRB1, CD52, CCL5, CD2, CREM, IL7R, CD3D, GZMK, CXCR4
Column: mmc4.xlsx-Sheet1-Unnamed_14

Genes (10): FXYD3, SLC26A3, GUCA2B, AQP8, TSPAN1, PHGR1, FABP1, CA4, PRAP1, GUCA2A
Column: mmc4.xlsx-Sheet1-Unnamed_15

Genes (10): TUBA1B, HMGN2, HMGB2, PCLAF, STMN1, H2AZ1, TUBB, TYMS, DUT, H4C3
Column: mmc4.xlsx-Sheet1-Unnamed_16

Genes (10): CLU, CTSG, CPA3, HPGDS, TPSB2, ANXA1, UTS2, HPGD, MS4A2, TPSAB1
Column: mmc4.xlsx-Sheet1-Unnamed_17

Genes (10): S100A9, CXCL2, SOD2, G0S2, S100A8, CXCL8, CCL3L3, CCL4L2, IL1B, CCL3
Column: mmc4.xlsx-Sheet1-Unnamed_18

Genes (10): TM4SF1, NHERF2, CAV1, SPARCL1, GNG11, IGFBP7, RAMP2, FABP5, CLDN5, PLVAP
Column: mmc4.xlsx-Sheet1-Unnamed_19

Genes (10): MYL9, TPM2, C11orf96, RGS5, MYH11, CALD1, ACTA2, ADIRF, IGFBP7, TAGLN
Column: mmc4.xlsx-Sheet1-Unnamed_20

Genes (10): CD22, CD79A, SMIM14, TCL1A, CD79B, MARCKSL1, CD74, RGS13, VPREB3, MS4A1
Column: mmc4.xlsx-Sheet1-Unnamed_21

Genes (10): ALDH1A1, SPARC, PMP22, CLU, CCN1, PLP1, CRYAB, S100B, IGFBP7, CCL2
Column: mmc4.xlsx-Sheet1-Unnamed_22

Genes (5): CD68, KIT, JCHAIN, PTPRC, MS4A1
Column: mmc5.xlsx-Sheet1-Unnamed_1

Genes (5): ACTA2, PDGFRA, PDGFRB, MYLK, LUM
Column: mmc5.xlsx-Sheet1-Unnamed_14

Genes (6): LYZ, CD68, C1QA, FABP4, APOC1, MARCO
Column: mmc5.xlsx-Sheet1-Unnamed_18

Genes (5): LGMN, CD14, CSF1R, CD69, LYZ
Column: mmc5.xlsx-Sheet1-Unnamed_19

Genes (5): S100A9, CD14, LYZ, FCN1, S100A12
Column: mmc5.xlsx-Sheet1-Unnamed_20

Genes (48): BTN2A2, AQP3, AKT3, CCL13, CBX6, ABCG2, ABHD2, AIF1, ADAMTS3, ATM, PECAM1, KLRF1, ABCD1, CD8A, CD70, ACADM, FOXP3, APOE, ACAP1, KDM6B, APBB2, ABHD3, ASB2, FUCA1, CCL3L1, ABCC4, ALPL, GIPR, ACP5, MIA, ABCB4, ADRM1, CREB5, LILRA4, AIM2, ACTN4, AICDA, CD19, CD163, CD180, CCL1, IL3RA, ASGR2, ABT1, FAP, ADCY1, ADARB1, CD79B
Column: mmc6.xlsx-Sheet1-Unnamed_1

Genes (44): AQP9, ACACB, CSRP2, AHSA1, AXL, CD14, THY1, MMP9, EBI3, TYR, AHI1, ATF7IP, BIRC3, CASP3, BACH2, APOD, ADCYAP1, DAB2, CCL17, ADAM12, CD79A, TLE5, APOL3, ATG7, KLRC1, CD79B, CFP, CD101, CLEC4C, CCNA2, TBX21, BTLA, AHNAK, CDA, AHCYL1, CD72, BLVRB, HSD17B11, CPA3, C1QC, VWF, CCL1, CD160, BST1
Column: mmc6.xlsx-Sheet1-Unnamed_2

Genes (46): DAPK1, ATP9A, CCL14, CSF1R, BLK, BCL11A, TRMO, ARHGAP10, EVI2B, IRAG2, FCRL3, ADAM8, ASGR1, CD93, CCR2, LGMN, ADCY9, CD79B, CHST15, BTN3A2, BCAT1, CARD9, CAPG, C1GALT1C1, CDH5, CD109, ALDH1B1, CCL22, CASQ1, CDKN3, ATM, CALB2, IL5, IDO1, DCN, BRIP1, APBA2, PLD4, BST2, ANK1, FEZ1, SLC45A2, CMA1, ALDH1A2, CLEC5A, DDX17
Column: mmc6.xlsx-Sheet1-Unnamed_3

Genes (46): CDH19, HIGD1A, F13A1, MNDA, APBB2, CD1A, AQP3, BLK, CNPY3, CD1D, TARP, FOXP3, CDH2, CASP8, CCL20, DLC1, CD209, AHCYL2, LAMP3, COL1A1, CEACAM3, ATP10D, CTSG, BIRC5, CCL3L3, PHEX, S100A12, FOSB, CCL23, BST2, CTLA4, CCT6B, CCL7, ARHGAP8, CD19, CEACAM8, C1QC, ALDH3A2, CLDN5, CLCN5, BANK1, DDX17, C1orf54, CAT, HS3ST2, CD300E
Column: mmc6.xlsx-Sheet1-Unnamed_4

Genes (45): CD37, TM4SF19, IDH3A, ALDH9A1, CD207, ITGA4, ARHGAP15, CD1B, CDC25C, CNPY4, CCL26, VSIG4, APOBEC3A, TRD, IL32, CREB5, DNAJC12, BTG3, PLVAP, CCL4, FCER1G, CMA1, C3AR1, COL1A2, MS4A1, CRTAM, PMEL, CD79A, EWSR1, PGGHG, RRP12, CD163, ENPP1, CDC14A, CCR3, BLNK, CARD8, UPK3A, ALCAM, DARS1, HSD11B1, IL3RA, MEGF9, ATL2, OAS3
Column: mmc6.xlsx-Sheet1-Unnamed_5

Genes (45): FCER1A, CSF2RA, TNFRSF17, CD1C, CDC7, CCL5, CCL4, FCGR3B, DUSP6, TMEM259, ECSCR, CD300LB, CD68, CCR9, NPR1, CD302, BANK1, CEP68, PTCRA, FLI1, CD3D, CLC, BCL2, CLEC5A, DOCK9, ACTG1, GPR15, B3GALNT1, CPM, L1CAM, CASP5, BLK, GPR183, IL3RA, CRISPLD2, COL6A1, CCL18, SLC24A5, SELL, ALOX15, CCR5, BMI1, CPA3, CREB1, C1QA
Column: mmc6.xlsx-Sheet1-Unnamed_6

Genes (43): RALGPS2, IL4, BBS12, FGF7, SLCO2A1, IRF8, NLRP12, IFT38, NR4A3, CENPF, CD209, LIPA, CD19, CD38, GPNMB, EXOSC9, GNAI1, CTSZ, ATP5F1B, CTSG, CYSLTR2, FCER1G, CDC5L, ANXA5, HAUS3, MAGEA6, CRTC2, CCNB1, MAGED1, FCRL4, BZW2, AMT, GDPD5, CD3E, COL6A2, CD84, CD1E, CSF3R, CD160, MMP25, CNR1, PPFIBP2, FCN1
Column: mmc6.xlsx-Sheet1-Unnamed_7

Genes (41): ADGRE1, LAMP3, CH25H, GNG7, CAMLG, BST1, COL6A3, LTK, CD63, IRF7, EZH2, CYP4F3, FCRL1, ST3GAL6, CD70, HAL, CREBZF, CRTC3, GJB1, FGF18, NUCB2, F13A1, CD55, PADI4, ELANE, CD3G, MYC, ATP5MG, CNR2, ATP6V1B2, LRP1, CCL14, CD72, CHI3L1, CD33, CXCR6, CXCL1, FKBP4, FTL, CCR7, ARL1
Column: mmc6.xlsx-Sheet1-Unnamed_8

Genes (42): COL4A1, TYROBP, DYSF, GATA2, CD69, CYTH1, CYLD, MEFV, NRP2, PLP1, CXCL14, TRANK1, GDE1, HVCN1, OFD1, RUNX2, ATP6V1A, CD68, FUT5, DUSP2, CLEC10A, MMRN1, ATIC, EPN2, CD8A, CD151, CFLAR, INKA2, CHIT1, LRRC42, DHFR, GLUD1, PAX5, COCH, CFL1, HSPA6, MICAL3, GZMB, DEPDC5, CSF2, CD36, EIF1
Column: mmc6.xlsx-Sheet1-Unnamed_9

Genes (42): CD47, CMKLR1, EIF4A1, DAZAP2, MYCT1, KLRC1, BCL2L1, CLEC17A, OGT, SPIB, HDC, BACH2, EVI5, PRAME, CSF2, ESCO2, FFAR2, MARCO, GM2A, CDK5, CR2, ITGA9, CXCR3, GALC, ATP5F1A, CSF1R, MSR1, CYLD, LUM, FCAR, CD8B, CYBB, CLEC5A, PDE6C, DOCK9, DAXX, IL34, FZR1, NFATC4, CD8A, SORL1, OSBPL1A
Column: mmc6.xlsx-Sheet1-Unnamed_10

Genes (36): FPR1, CD48, ETS1, PDE4B, DTNB, DGKH, COL8A2, NCOA4, ELMO2, PTGDR2, FUT4, MMP12, CETN3, PDIA4, CTBS, C1QB, IL10RB, FCGR3B, CTLA4, CAPN3, CD22, GATA3, CAPZA1, COL3A1, SOX5, PKD2L2, CTNS, CDKN2AIP, GAGE2A, GUSB, KDR, MAK, HLA-DOB, DAPP1, RNASE3, HPGD
Column: mmc6.xlsx-Sheet1-Unnamed_11

Genes (36): EXO1, FOXP1, DGKI, F13A1, ICAM2, DNAJB1, STAT5A, IGFBP5, ERBB3, SERTAD2, LILRA5, SNURF, BCL11A, PHLDA1, FCRL6, HPGDS, S100A4, FPR2, MNDA, GPR65, FCRL2, FYN, DLL4, CSE1L, TBC1D5, KLRF1, CXCR1, DPT, COLEC12, MS4A4A, HES1, IL1RN, TM4SF18, CD52, NEFL, GSTA4
Column: mmc6.xlsx-Sheet1-Unnamed_12

Genes (37): FRAT2, STAT5B, LGALS1, CD53, DPYD, PLA2G4A, SIGLEC8, SPCS3, FPR1, H1-2, HIVEP2, FYB1, RDX, PNOC, ISLR, GLIPR1, STEAP4, DOK5, GPM6B, TIE1, FABP4, GEMIN6, MRC1, GLDC, IL32, CTSK, VPREB3, SIRPA, FLT3LG, IL5RA, NOL11, HELLS, KANK2, TBCD, EXOC6, PDGFRL, KIT
Column: mmc6.xlsx-Sheet1-Unnamed_13

Genes (38): GADD45A, SLC6A4, DPP4, IL26, TLR9, GZMM, S100B, ERBB3, PTGS1, S100A9, PODN, LDB3, RRAGD, GPR27, HNRNPH1, TMED2, MAPK7, FZD2, ERG, CCNA1, IARS1, LAMP2, HRH4, MGAM, TRA, FPR2, GSS, NTRK1, FCRL2, RAB27B, GNLY, MARCKSL1, P2RY14, HLA-DOB, MS4A6A, CXCL5, GNG7, CD59
Column: mmc6.xlsx-Sheet1-Unnamed_14

Genes (38): GSTT1, IFITM2, ENG, DACH1, CD248, PTGS2, RARA, G0S2, TACSTD2, LAIR2, GZMM, BTNL8, MBP, ITK, RBMS3, MAOB, C5AR2, STAP1, CYBB, DUSP5, HAPLN3, REPS1, KLHL7, INPP4B, HLA-DOB, CD6, CEACAM8, BACH2, GPT2, LILRB5, EZR, CD101, FABP4, PELO, IGSF6, F11R, FXYD3, MAPRE3
Column: mmc6.xlsx-Sheet1-Unnamed_15

Genes (35): GUCA1A, CR2, MLPH, NOS2, DNASE2B, DAPK2, EGR3, PAX3, IL5RA, EGFL6, HLA-DQA1, CXCR2, RNASE2, LIMA1, KRT80, SCG2, LILRB4, KLF12, GZMA, MMP15, KIF11, PLEK, MCM3AP, ITGB1, KLF9, FGF7, RNF128, CD68, NIBAN3, INPP5F, KLRG1, HLA-DMB, RNF125, CAVIN2, FCAR
Column: mmc6.xlsx-Sheet1-Unnamed_16

Genes (35): MB, ADGRE3, MPO, TMPRSS3, HLA-DPA1, SIGLEC1, MXRA8, GZMH, PRSS23, LEPROTL1, FPR3, S100A1, PNPLA6, CYRIA, KNTC1, HYAL2, MRC2, EMP1, GGT1, MS4A2, HS3ST2, RAB38, IGF1, KBTBD11, CAVIN2, PILRA, SRA1, TLR10, HSPA4, CD7, LAMC1, HPSE, TCL1A, ITGB2, TNFRSF10C
Column: mmc6.xlsx-Sheet1-Unnamed_17

Genes (32): TMBIM6, LIME1, GZMK, FASLG, TNFRSF6B, RALGPS2, SIGLEC1, NCR1, LCORL, LMAN2L, TNFRSF11A, NUF2, KCNH2, MICAL2, KLF5, GATA3, HBEGF, FDX1, MS4A2, HSPB6, ITGA2B, PDGFRL, PTGIR, BASP1, CD96, HLA-DPB1, FLT4, MAP3K1, MLANA, PLAU, AKNA, SIGLEC14
Column: mmc6.xlsx-Sheet1-Unnamed_18

Genes (31): CXCR2, ST8SIA4, SLC26A2, ISM2, TREM1, LILRA1, CSF3R, AFF3, ARHGAP25, IFI16, KMT2A, EGFL7, CFHR3, NR0B1, PQBP1, LMNB1, GABARAP, IFNG, PRC1, IL2RB, PDLIM4, SIGLEC6, IGSF6, FN1, TOX4, MMP12, KAT6A, LSP1, FCGR1A, NEIL3, COL14A1
Column: mmc6.xlsx-Sheet1-Unnamed_19

Genes (30): CHRM3, HK3, PRX, UBA52, CCL21, TAL1, PHEX, LYZ, MFAP5, TEX264, NDUFB9, LCK, FN1, PF4, PPM1H, PSAT1, POU2AF1, STAB1, GM2A, MS4A6A, KCNJ15, TREML1, GPR143, GPX1, LIME1, MYO15B, ITIH2, SLC18A2, IL12RB2, ESAM
Column: mmc6.xlsx-Sheet1-Unnamed_20

Genes (31): CD27, RGS1, MPZL1, CXCR5, NEFL, LILRB2, PMCH, PRG2, RHOA, PSMD4, TFEC, CLEC7A, RCOR3, IGL, FSTL1, PKM, IKZF1, NUDT9, ULBP1, DIPK2B, LTK, HK3, KRT23, PPP1R2, MPL, VNN1, KDM4C, GPC4, AMPD2, CSPG4, IL22
Column: mmc6.xlsx-Sheet1-Unnamed_21

Genes (28): CLTB, SFXN3, RNASE2, NKG7, NFATC3, CD38, SULF1, TIPIN, PDXK, PTGIS, SOX10, TEK, MGAM, NFKBIA, FUCA1, KIR2DS4, FES, PROK2, PRF1, ANOS1, SLC25A37, RTKN2, FABP1, PTGS1, PLCG2, COL23A1, LRP8, SLC11A1
Column: mmc6.xlsx-Sheet1-Unnamed_22

Genes (30): PPARG, MARCO, C1orf162, GBP3, SCG2, PRR5, FABP5, PCM1, TSPAN18, NPL, AOX1, MEF2C, PIK3IP1, SAMSN1, TPK1, LRRN3, SGMS1, CLEC17A, MLPH, RALB, KIRREL3, SETD7, RRP12, HVCN1, TNFSF14, COL4A4, SLC39A14, MME, SIRPG, CSF3R
Column: mmc6.xlsx-Sheet1-Unnamed_23

Genes (29): LTA, EMCN, FZD2, PREP, SMAD2, SIGLEC6, SIAH1, PCNX1, FADD, SELL, LOXL4, SVEP1, SMAD4, MICAL3, COL5A3, SDCBP, ME1, SLC30A5, CD300E, RBM3, SIK1, CCR6, UQCRB, PTRH2, TREML4, CLEC9A, RETNLB, GLS2, PDE4B
Column: mmc6.xlsx-Sheet1-Unnamed_24

Genes (28): SLC18A2, USP9Y, STX4, MMRN2, TIMM13, TRAT1, LPAR1, CLECL1, SGCB, MS4A1, TRIB2, RNF141, PILRA, GASK1B, NFATC2IP, SF1, GRB2, VNN2, DAB1, MFAP3L, PLEKHB1, S100A12, PPP4R3A, P2RX5, MS4A4A, RAP1GAP, SMPD3, SNRPD1
Column: mmc6.xlsx-Sheet1-Unnamed_25

Genes (26): SRSF7, WDHD1, SLC24A3, ADGRL4, OSBPL10, SYNJ1, MSR1, MICB, TRADD, RAB38, WIPF1, PDGFRB, XPO6, PHC3, BLNK, SYNGR3, SLC26A6, ZAP70, SIGLEC5, FCGR3A, SEC14L1, DLEU7, LST1, HNMT, SPN, MINPP1
Column: mmc6.xlsx-Sheet1-Unnamed_26

Genes (24): ZBTB32, TAGLN, SLC22A4, PDE2A, MSRB1, VIM, TBXA2R, SLC16A7, PNOC, AIF1, KIR2DL1, DOC2B, RPS24, SLC7A8, TAL1, PCOLCE2, QPCT, ZCRB1, TGIF1, POLR2J2, SLC15A3, RUBCNL, CLEC4C, BCL2
Column: mmc6.xlsx-Sheet1-Unnamed_27

Genes (22): QRSL1, PSPC1, CDC5L, THBS1, SIGLEC9, TBCC, EMP1, TNFAIP2, RPS7, XRCC6, PTGDS, TPSAB1, SYT17, NOS3, IGFBP6, SLC25A37, TCTN2, CD4, EMP3, KIR2DL3, BIRC7, POU2F2
Column: mmc6.xlsx-Sheet1-Unnamed_28

Genes (20): RPS9, KIR3DL1, THBS4, ROBO4, TPSB2, THUMPD1, TECPR2, TACSTD2, TINAGL1, CD300LF, NME8, REPS1, FBLN1, IRF8, SCN3A, FGF18, F12, UBD, RAI14, MELTF
Column: mmc6.xlsx-Sheet1-Unnamed_29

Genes (19): SLC15A2, OLR1, ABTB1, FURIN, KIR3DL2, DCSTAMP, FUT5, TMC6, TNFRSF10C, FCRLA, FRMD4A, ACTR3, CA12, SCARB2, TIPARP, VWA5A, TRPV6, APOLD1, RPP38
Column: mmc6.xlsx-Sheet1-Unnamed_30

Genes (19): RAB1A, SPOCK1, PTPRB, VASH1, CCL13, CRYBB1, SPIB, GAB3, SCG5, SLC7A6, FZR1, XCL1, NCR1, KLHL21, CD37, TKTL1, TLR2, SEMA3B, TSC22D3
Column: mmc6.xlsx-Sheet1-Unnamed_31

Genes (14): VAMP2, LILRB2, XCL2, PHRF1, RHOJ, SNRPN, TPM2, HRH1, FOSL1, TCL1A, GATM, SLA, SERPINA3, SGMS1
Column: mmc6.xlsx-Sheet1-Unnamed_32

Genes (14): C5AR1, PIR, WNT5B, GFPT2, SULT1C2, RAMP2, THBS2, ZNF205, ZEB1, ST3GAL1, IGFBP5, HLA-DQA2, TSLP, TNFRSF17
Column: mmc6.xlsx-Sheet1-Unnamed_33

Genes (11): ZNF528, ZFP36L2, GPR25, MITF, ADGRF5, FBLN5, FCGR1A, KANK2, SLC7A7, SIGLEC5, STX16
Column: mmc6.xlsx-Sheet1-Unnamed_34

Genes (11): ZNF747, F2RL3, ST6GALNAC2, LDB3, TMEM119, GREM2, SPP1, TIMM8A, SLAMF9, MS4A6A, ZNF22
Column: mmc6.xlsx-Sheet1-Unnamed_35

Genes (8): C3AR1, TRAF3IP3, ROPN1B, TREM2, JUP, ZNF609, ADAM33, HAVCR1
Column: mmc6.xlsx-Sheet1-Unnamed_36

Genes (7): CDH1, UBASH3A, HCK, TXK, PRRX1, HSD11B1, ZNF91
Column: mmc6.xlsx-Sheet1-Unnamed_37

Genes (6): HUNK, GPR146, YBX2, IL4I1, ABCB5, PCOLCE
Column: mmc6.xlsx-Sheet1-Unnamed_38

Genes (6): CCDC88A, QDPR, RGS16, LST1, USP9Y, IGF2
Column: mmc6.xlsx-Sheet1-Unnamed_39

Genes (6): TSPAN7, RCSD1, GFPT2, SERPINE2, CLEC1A, LILRA5
Column: mmc6.xlsx-Sheet1-Unnamed_40

Genes (6): RAMP3, ATP1A1, RYR1, CSTA, PDGFRA, THBD
Column: mmc6.xlsx-Sheet1-Unnamed_41

Genes (6): CRISPLD2, PDPN, IFI30, SAV1, ST3GAL4, PLA2G4C
Column: mmc6.xlsx-Sheet1-Unnamed_42

Genes (6): CD68, CDK2, VCAM1, TGM2, SELE, CPE
Column: mmc6.xlsx-Sheet1-Unnamed_43

Genes (6): ACSL3, TBXAS1, F3, SELP, ADGRE1, LDB2
Column: mmc6.xlsx-Sheet1-Unnamed_44

Genes (5): IGSF8, SIT1, ID1, LILRA6, C1S
Column: mmc6.xlsx-Sheet1-Unnamed_46

Genes (5): SMAD1, CXCL16, MBP, SLC35B3, PTGIS
Column: mmc6.xlsx-Sheet1-Unnamed_47

Genes (1404): DHFR, UBR2, CCDC71L, ILF2, SNAP23, CD79A, SLC1A5, MZT2A, MAT2A, CXCR1, LSM7, EZR, EEF1B2, LEF1, TMPO, UBXN1, TIMP1, RPL13A, IL1RAP, EPRS1, SPTBN1, EIF5B, ATP5F1A, EIF3M, CPQ, PPM1G, KRT10, ESD, VDAC1, COX7B, RBM17, HSPD1, CD55, SH3BP5, SSB, CD9, RPS27, DNAJA1, CAP1, HLA-DRA, PPIA, DNTTIP2, LBR, CEBPD, HSPA1B, FMNL1, ZBTB7A, CAPNS1, CEP170, COX6B1, HELLS, STAG2, RPL14, RPL22L1, PPDPF, RPS13, COL6A1, SEC61G, ARL6IP1, RPS18, NIFK, GNAQ, PPP2R5A, GPR183, RPL35, MT-CO3, H2AZ2, RTN4, TRIM28, ARHGAP9, SLC2A3, PSMC1, LAMP1, EIF3L, YWHAE, HLA-B, SELENOH, CHCHD2, GTF3C6, LST1, RILPL2, LSM4, GLUL, RAB7A, EVI2A, CLSPN, FPR1, SSR2, PSMB6, EPCAM, NR4A1, MANF, PAICS, TLE5, CYLD, TUBA1B, HMGCS1, DDX46, RAB27A, IFIT2, ETHE1, RALA, RPL17, MT1X, SERPINB6, NFKBIZ, GRPEL1, RPS26, SERPINB5, RPS7, RPL23A, IL7R, RPS29, GPX2, TFE3, TNFAIP3, HYCC2, MS4A1, ANXA2, ATP2A2, RLF, TAF1D, MRPL57, DDIT4, PDIA3, PCNX1, SSBP1, AGTPBP1, PIK3CD, ACBD3, IL13RA1, OSGIN2, DDX18, FNIP1, CCT4, RPL39, RPS3, TLR1, TUT7, SNX18, HAPSTR1, MRPL52, YWHAQ, ELL2, RPS6, MCUB, PSMB1, MT-ND4L, TSPAN3, LMO4, CHMP1B, HIVEP2, STMN1, RPL9, HECA, ECHS1, ATAD2, CCT3, FOXO3, RPL30, NUCLEOLIN, SOX4, IDS, RICTOR, STK4, GPSM3, RPS19, AFTPH, NCOA1, BAG3, CBX3, RPLP2, LIMK2, GFUS, CHD1, PTTG1, ARFIP1, LRP10, COX7A2L, OAZ2, CAPZA1, STOML2, MRPL3, SEPHS2, COL1A2, CCR1, UQCRB, UBE2I, DUSP1, PHB1, KDELR2, WBP11, PIM1, S100A6, FN1, EIF4E3, MT2A, KHSRP, FXYD5, FPR2, UBE2S, LRRC75A, COX8A, THBS1, MBOAT7, DAZAP2, YWHAH, IL1RN, SH3BP2, S100A12, KLHL2, PELI1, NPM1, PFDN5, EIF2A, SSR3, CD81, ATXN1, POLR1F, CAPZA2, PA2G4, LMAN1, PEBP1, PSMD14, ASAH1, RGS16, CCT8, ERH, IQSEC1, USP10, GTPBP1, TLR4, COL3A1, NIBAN1, HSPA5, U2SURP, RASA2, SNX27, RNF130, RPL8, SERTAD1, EIF4B, NUSAP1, TOMM7, ICAM1, LAMTOR3, BCL3, MESD, MPZL3, IFRD1, PPIB, EIF3G, GCA, IL6R, PRKAR1A, KRT18, RPL36AL, TMSB10, PDAP1, SIPA1L1, NFE2L2, ST13, ABCE1, CCR7, FAS, C19orf53, GLRX, CLINT1, RGS10, RPS8, ANAPC11, DEK, HDLBP, TBL1X, TNFSF10, SYPL1, IFNG, SNU13, SBNO2, VCAN, BID, ANKRD13A, NDUFA5, EVI2B, ADGRE5, MT-ND3, RTN3, CTBS, LRRK2, MAL2, TUBB4B, CSF3R, PMEPA1, ATP13A3, SAMD9L, YWHAG, GSTP1, C5AR1, CD14, ATP5MC3, TM4SF1, DENND10, H4C3, PLAC8, LMNB1, COL1A1, CD151, HLA-DRB1, GNAS, UQCRQ, EID1, FCGRT, IER3, CYB5R4, CKLF, PTEN, KCNJ15, MRPL18, MCM7, S100A16, HNRNPR, SBDS, BAZ1A, GNAI3, RARA, PSMA5, PCNP, DHX9, FBL, GNLY, MAZ, MT-ATP6, NBN, TBCA, ETV3, S100A14, MDK, TPI1, ATP6V1F, IVNS1ABP, RAP1A, UFM1, UBE2W, PNRC1, TRIM22, ATP5F1C, IL1B, TRIM69, VPS37B, NME1, NDUFV2, HSPA9, XPO6, CLDN18, SMC3, ANXA1, AREG, SLIRP, IPO7, PURB, NT5C2, ACTN1, EIF4G2, URI1, TUBA1C, TMED2, OSTF1, ETV6, INSR, KLF5, SHKBP1, EIF2S2, RC3H1, TOMM20, HERPUD1, CXCR4, NACA, CCL4, ZFP36L1, RHOG, RPLP1, RPS4X, ATP11B, HSPA1A, HNRNPAB, TRIM38, RFC1, KLK10, GADD45B, PSMB5, DYRK1A, APRT, RPLP0, CFL1, SEC22B, FUBP1, NOTCH2, ERBIN, CYRIA, TCP1, TUBA1A, RBMX, PIGR, NHP2, HCK, NAPA, CANX, NDUFB8, SAMD9, B4GALT5, CYC1, IGFBP4, GGCT, SERPINB1, SEC61B, PAK1, TYMS, E2F3, MX2, APEX1, SMARCA5, ISG15, PPP1R14B, PALLD, LSM2, ENY2, LYRM1, PSEN1, SLC25A5, BANF1, PDE4B, RIPK2, IGF2R, NOP56, COX7A2, CEBPB, EIF5, CD3E, NDUFS5, SRRM1, KIAA0232, IFNAR1, FCER1G, NEDD9, ID1, UBA52, SPARC, C19orf33, RAC2, NDUFB11, CD46, CD53, ECHDC1, NCF2, SAMSN1, EIF4G1, HNRNPDL, ANXA4, KHDRBS1, HMGN3, PITPNA, BRWD3, HSP90B1, ATP5MC2, LPCAT1, MED13L, RSL24D1, PLAAT3, GOLGA4, MBD6, PRDX1, TYMP, GPX4, TMEM256, ACSL1, LGALS3BP, SUGT1, BAZ2B, CCT2, PDIA6, PNP, CHST11, RCC2, CACYBP, RPL18, ZMIZ1, NUP98, ZNF706, PSMA4, RPL10A, ATP5MG, ARPC5, MYD88, ASAP1, RALB, VDAC2, GTF2A2, QKI, SHOC2, ATP5PD, GTF3A, ELF3, NUCB2, GPI, CCAR1, CAMKK2, SPCS1, RAB5A, EDF1, PCBD1, CCT7, PRKCB, CXCL1, KLF10, SLC15A4, NMI, OXSR1, TNFSF13B, MDH1, MDH2, VMP1, NFKBIA, EIF3E, CRIP1, JUNB, HMGN2, IGF1R, TMEM71, CELF2, CAMK2N1, RPS12, XAF1, THBD, SPAG9, MYO1F, SLC25A6, SNRPF, STIP1, PNN, TUBB2A, ATP6V0B, MT1E, AGR2, NR4A2, LY96, NAA10, CLEC4E, EIF2S1, PRR13, RPL28, DUSP6, CCT5, RPL27, NDUFB2, LITAF, FOXP1, ID2, MGST3, MT-CO1, CBX5, EML4, LYN, RPL26, SAT1, HLA-C, RBM25, RYBP, RBM8A, PLAUR, TSPAN8, SCP2, ILF3, MYH14, SLC12A2, SLC25A3, HNRNPH2, BCL6, SEMA4D, SLC45A4, PTGS2, HLA-DPB1, IARS2, ERLEC1, SRSF11, CD48, TUBB, VSIR, XRN1, HNRNPA0, RPL36A, ATP6V1C1, EIF3I, PLS1, GAPDH, SNX10, ETFB, AP2B1, GRINA, ANP32A, RPS27A, NAF1, TOP2A, MSRB1, CD58, CKS2, GABARAPL1, WAS, COX4I1, RPL7, HSP90AA1, CCDC88A, RPL31, MMP7, PARP9, RHOH, CIB1, HINT1, SMC1A, IGSF6, RPS21, EIF3F, SRSF3, SRSF2, ADGRG3, PPA1, TOM1, ZNF331, COX6A1, UBB, RPS5, ATP5F1B, TNFRSF12A, FTH1, OCIAD2, CXCL8, MAFF, ZSWIM6, THRAP3, RIT1, SET, CIAO2B, ANP32E, MBP, ALYREF, BRD7, EMP1, HSP90AB1, NOL7, RBBP4, MXD1, ATP5MC1, FXR1, PLK3, NUDC, TXNL4A, PCNA, LAMP2, TDP2, FTL, ALOX5AP, PTGES3, MAP3K8, PHACTR1, ISG20, AHSA1, MNDA, KDELR1, TET3, ZFP36, RPL19, RPL34, PTPN6, C1QBP, PLXNC1, RNF149, SNRPG, PHLDA2, STAT2, CLEC2B, CMPK1, PDIA4, ATP5PF, ANTXR2, CHORDC1, APBB1IP, CDKN2D, PLAAT4, ITM2B, MT-CYB, SAP18, PJA2, RSL1D1, AIF1, XRCC5, RPL11, RPL22, PLP2, ATP6V1A, SELENOW, RRM1, NOP53, MT-ND6, TRMT112, HSPH1, RGS2, PSMA3, BACE2, HNRNPD, CLEC7A, MT-ND2, PYURF, KRT7, PABPN1, TNFAIP2, PSMB2, JAK3, PAG1, ZBTB10, VNN2, KTN1, NOTCH1, BAZ1B, RPS14, MLEC, RPS4Y1, RNPS1, RANBP1, NDUFS6, SERINC1, SLC20A1, ZNF276, IRF8, RPL13, SMC4, TCF4, GABARAPL2, EHD1, FFAR2, RBM3, OSM, PTPRJ, SP110, NDUFB10, HMGN1, NMT1, SERPINA1, S100A11, LGALS4, ACTR2, NOP10, TMED10, SRSF10, P2RY13, TLR2, TOMM22, AFF1, TMEM258, APOL6, SNRPD3, H3-3A, CHD4, ODC1, MRPL51, CDC42SE1, COX5B, CDV3, HELZ2, FAM3C, LDHB, COMMD6, CENPF, MYDGF, RPS28, ZFYVE16, UBE2N, CCNDBP1, DNAJB1, RPS24, STK40, WDR45B, STEAP4, MTMR3, ATG2A, MARCKSL1, PARK7, GLO1, ATP5PO, CHCHD10, ETF1, CCL4L2, LPGAT1, TAGAP, WDR43, RPL37A, EEF2, PSMD7, NCBP2, MAP1LC3B, LY9, PRDX6, TFF3, HIPK3, SLC25A37, IFIH1, MIF, HNRNPM, MARCKS, RESF1, BNIP3L, IRS2, GADD45A, SCLT1, SUSD6, MIDN, SELL, TXN, MAPK14, SIVA1, MID1IP1, EGLN1, PPP4R1, SORL1, DNAJC21, HSPA8, SSRP1, NIPBL, BLTP1, RPS3A, SNRPB2, LGALS1, SRP72, ENO1, SYNGR2, C11orf58, HNRNPF, STXBP5, PSMA7, CXCR2, RPL10, RAB8B, TMX4, LRRC59, NONO, C8orf33, IFITM1, SPINT2, IRF2, FRMD4B, RGS19, TANK, FAT1, AIMP1, COX5A, MKI67, PPP1CC, CITED2, FAM8A1, CCL3L1, NAP1L1, MUC5B, PTBP1, AP2S1, MAP2K3, UQCRFS1, HMGB1, AQP9, RAN, MTDH, ATP1B3, ACTB, MZT2B, SRSF7, H3-3B, USP14, NSUN6, RPL23, ANAPC16, SKIL, FOS, RPS17, NAMPT, VDAC3, SEPTIN6, DYNLL1, TRIM29, JUP, MRPL4, BZW1, MTHFD2, PRMT1, ATP1B1, TRIR, NARS1, RAD23A, RASSF3, NINJ1, CBR1, GPCPD1, IRAG2, SEC11C, IL1R2, DNMT1, CASS4, EIF3K, PDLIM7, PLEK, ANP32B, RSRC2, EIF4A3, RBIS, KIF2A, LARS1, UBE2R2, CXCL3, PTPN12, PRSS3, RUBCNL, CD44, SPTAN1, ERP29, COX6C, R3HDM4, NBL1, CCND1, EIF2AK2, CASP1, G3BP1, BOD1L1, IL2RG, FKBP4, GNL3, IRAK2, RBM39, YBX1, RPS25, RPS9, SUMO2, DYNC1I2, EIF3H, PDZK1IP1, POLR2L, HMGB2, TXNDC17, JOSD1, SOCS3, PROK2, RBPJ, SRP9, PTK2B, THUMPD1, ABRACL, TLE3, PCLAF, GNB2, DBI, YBX3, SSH2, KLF7, DAPP1, LMO7, RPL7A, TSPAN1, SERBP1, RPS20, GNA13, HDGF, ATG3, SDCBP, RPL18A, ST8SIA4, SNRPB, RP2, VEGFA, ZYX, DSC2, ATP5ME, NOLC1, UXT, SRP14, SOD1, CREB5, GOLM1, CD40, KMT2C, SRGN, RNF213, NCF1, ITGA6, IFITM2, RPS16, BANK1, PPIF, ANXA3, BZW2, MX1, ASS1, PDLIM1, CCT6A, RPS23, H2AZ1, GTF2B, LGALS3, TREM1, LILRB3, ZFP36L2, DSTN, FXYD3, STAT5B, SMCHD1, MME, GLIPR2, RWDD1, PARP1, SERINC3, RPL5, CLEC4A, TCEA1, HCLS1, GLUD1, HNRNPH1, IL4R, LRG1, GSPT1, AHNAK, RPL35A, RPS27L, ITGB1, ARL4D, ID3, COTL1, ANKRD12, SNRPD2, CAPRIN1, PKM, FCGR3A, MSI2, C12orf57, PNPLA8, PHF21A, PXN, MT-CO2, FCGR2A, PRKDC, SNRPD1, GDI2, NUMB, ATP5F1D, EIF3D, ITGB4, B2M, BRD2, RTF2, LCP1, GMFG, DTX3L, ATP5PB, HLA-DMA, PAK2, TOB2, SYAP1, PRMT2IP, GPR65, TNFAIP6, NABP1, RPL24, SEPTIN9, TRA2B, SKP1, RBMS1, RBX1, ZDHHC18, NRBF2, IL17RA, NSA2, RACK1, THOC2, PARP8, JUND, LBH, SWAP70, EIF3A, ACAP2, HLA-DQB1, RPL29, BCL2A1, PSME2, CMTM2, ARL6IP4, TTC3, LSMEM1, NUCKS1, RASSF5, CENPE, GK, SMDT1, PLK2, RPS6KA5, ELL, GADD45GIP1, PSMA1, LSM5, RPS15, CLTA, PFDN2, TPX2, PSMD8, RPL38, ELOVL5, TMCC1, MTRFR, UBR1, COX20, BRI3, S100A9, IMPDH2, FAM53C, C12orf75, VCP, SYNCRIP, XRCC6, DKC1, ZC3H15, PHB2, RPS15A, MUC1, OSBPL8, HLA-DQA1, SPOPL, RPL36, POU2F2, FCGR3B, MSL1, CD74, NUP214, ATP5MF, CD2AP, RPS2, METAP2, IRAK3, BLVRB, AKAP1, CDC37, GCLM, KRT19, TMEM154, NFKB2, COXFA4, IFI30, TCOF1, CSF2RB, TMA16, MT-ND5, CYSTM1, MBOAT2, PTPRC, NDEL1, RPL4, CCDC59, HIP1, CALU, CALM1, RLIM, VIM, IFNGR2, SNRPE, EEF1A1, P4HB, RPSA, COX7C, CD99, ATP6V0D1, S100A10, LILRB2, ATP5IF1, JUN, ADM, SNX9, IRF1, IFNGR1, CDK6, OSTC, HSPA6, SF3B5, OLR1, RASGEF1B, IFI27, HLA-DQA2, TMC5, NCOA4, NASP, WDR26, CLDN4, HSD17B11, COA4, TCF7, RNF7, H2AX, ALG13, NDUFB4, SOX9, HMGA1, ITPRIP, RPL32, DSP, UBC, KIF20B, BACH1, EIF4A2, NDUFB9, BTF3, ACP1, S100P, COPS9, PRDX2, DNAJC15, TPM1, RPL6, G0S2, TRANK1, FABP5, EIF4H, HACD3, BEST1, COPB1, DSG2, G3BP2, TAF15, DIP2B, SKAP2, SLC11A1, LAT2, LMNA, AGO2, PARP14, SFPQ, RPL15, BCL11B, FLOT2, ARF6, HSPG2, ARRDC3, EIF5A, PERP, UBAP1, SNN, TSPAN13, CREBRF, RPL37, CYTH4, NFKB1, HLA-E, LDHA, SNRPA1, FDFT1, EIF1AX, SMAP2, STAT3, CTNND1, SINHCAF, FGL2, RPL12, WDR74, RPS10, FGR, CTNNB1, ATP2B1, UQCRH, CTSS, POLR1H, RPL3, LCP2, DOCK8, RIGI, IFI44, H2AC6, ATXN2L, ANKRD22, NOP58, SERPINH1, AHCTF1, HSPB1, DUT, HSPA4, HLA-DRB5, ARLN, APPL1, DDX60L, DDX1, TPT1, SEM1, CXCL16, MCM3, AHR, UFC1, SOS2, CFLAR, CD93, HNRNPA1, RPS11, GABRP, HCAR3, CYCS, FYB1, HLA-DPA1, SOD2, ARL5B, FLOT1, PCBP1, POLE3, OLA1, HADHA, SLC16A1, NQO1, STX4, SPI1, SEPTIN11, CALM2, EEF1D, TIMM13, EFHD2, UQCRC1, NIN, CALR, GSTO1, CKS1B, RNASEK, MAP3K2, ERGIC1, CD24, PHC2, CCPG1, KPNA2, NADK, BCAS2, RPA3, SMS, NDUFA12, KLRB1, NDUFAB1, TALDO1, RPL41, H1-10, RPN2, ELF2, PPP1R15B, RRBP1, MCL1, TSEN34, MYC, RNF141, PITHD1, PBX2, YME1L1, HSPE1, PTMA, PLSCR1, RPL27A, SUPT16H, POLR1D, FAU, SPATA13, OST4, DNAJC7, SRM, APP, N4BP2, RPL21, CHSY1, TUFM, S100A8, TOB1, MYOF, ASPM, PLEKHO2, PDCD5, MAP4K4, MT-ND4, MAPK1, RAB21, PSMD1, BHLHE40, ITGAX, CLDN7, EIF4A1, NDUFB7, TNFSF9, TAP1, CAMK1D, CXCL2, HERC5, IFI16, TYROBP, GBP4, KRT8, FLNB, RBBP7, TRIB1, MRPS34, BASP1, GPRC5A, ALKBH7, SLCO3A1, HCAR2, ARL4A
Column: mmc7.xlsx-Sheet1-DEGs_identified_from_high_lactylation_and_low_lactylation_group

Paper: PMC13718854 (part 1 of 2)
